Paper: PMC12008646
Source: Rummagene, which extracts columns of genes from supplementary tables. Genes are given as human symbols even where the study used another organism, and not in the table's order.

Column: mmc4.xlsx-Training-Unnamed_4
Genes (83): LRP1B, TP53, JAK1, MEF2A, CHEK2, MSH3, SETD2, SOCS1, JAK3, PHLPP1, JMY, ZEB1, APC, BIRC3, CD58, PTPRC, SMARCA4, TET1, ALK, KMT2A, NOTCH2, SALL3, NOTCH1, PLCG2, TSC2, TET2, BCOR, VAV1, PTPRS, PDCD1, TRRAP, BIRC6, PTPN13, CDKN2A, ASXL3, IKBKB, NOTCH3, ATM, EP300, PIK3R1, STAT5B, PLCG1, ITPKB, HLA-B, TET3, ITPR3, MGA, CIITA, MSH2, PTEN, IDH2, PMS1, SETD1B, KDM6B, CCND3, HLA-A, STAT3, CIC, ARID1A, JAK2, KMT2C, RHOA, TAL1, DNMT3A, SPEN, ARID1B, FYN, MSH6, SMARCA2, NF1, MTOR, APC2, NCOR2, YTHDF2, CHD8, KMT2D, REV3L, YEATS2, SETBP1, CREBBP, CARD11, ARID2, PTPRD

Column: mmc4.xlsx-Validation-Unnamed_4
Genes (80): NCOR2, PTPRD, PDCD1, IDH2, STAT3, NOTCH2, TET2, KMT2C, EP300, TRRAP, ARID1A, MTOR, BIRC6, ALK, ASXL3, PTEN, PTPRS, CHEK2, LRP1B, MGA, MSH6, ITPKB, TP53, YTHDF2, ARID2, PLCG2, NF1, TET1, SMARCA4, NOTCH1, STAT5B, MSH2, CHD8, SETD2, KMT2A, CIC, PIK3R2, ZEB1, ATM, MEF2A, SPEN, CDKN2A, TAL1, PMS1, HLA-A, ARID1B, SALL3, BIRC3, SETBP1, KDM6B, SOCS1, REV3L, CREBBP, CCND3, JAK3, RHOA, FYN, VAV1, DNMT3A, BCOR, PTPN13, KMT2D, CARD11, SMARCA2, APC2, MSH3, TSC2, HLA-B, APC, JAK1, PHLPP1, PTPRC, YEATS2, TET3, SETD1B, JAK2, JMY, PLCG1, NOTCH3, ITPR3

Column: mmc5.xlsx-Table_S2-Unnamed_2
Genes (12): FYN, JAK1, APC, ARID1A, DNMT3A, ITPR3, KMT2A, CD58, BCOR, RHOA, ATM, NOTCH1

Column: mmc5.xlsx-Table_S2-Unnamed_3
Genes (12): KMT2C, PTPN13, IDH2, APC2, CIITA, CCND3, JAK2, CREBBP, ARID1B, NOTCH2, IKBKB, VAV1

Column: mmc5.xlsx-Table_S2-Unnamed_4
Genes (11): ARID2, KMT2D, HLA-A, JAK3, CDKN2A, BIRC3, ITPKB, PTPRC, EP300, SALL3, NOTCH3

Column: mmc5.xlsx-Table_S2-Unnamed_5
Genes (10): PTPRD, KDM6B, HLA-B, CHEK2, BIRC6, MEF2A, ASXL3, TET1, MTOR, SOCS1

Column: mmc5.xlsx-Table_S2-Unnamed_6
Genes (10): PDCD1, CHD8, PTPRS, PIK3R1, CARD11, STAT3, JMY, TET2, NCOR2, SETBP1

Column: mmc5.xlsx-Table_S2-Unnamed_7
Genes (9): MSH2, CIC, TAL1, SMARCA2, SETD1B, TET3, STAT5B, SPEN, TSC2

Column: mmc5.xlsx-Table_S2-Unnamed_8
Genes (5): SETD2, SMARCA4, LRP1B, MSH3, TRRAP

Column: mmc10.xlsx-Table_S7-Table_S7_Gene_mutation_frequency_in_CD30_peripheral_T-cell_lymphoma_compared_with_CD30-_peripheral_T-cell_lymphoma
Genes (68): CD58, JAK2, MSH2, CHEK2, ARID1B, CIITA, CREBBP, PMS1, VAV1, ARID2, REV3L, PDCD1, SETBP1, EP300, HLA-B, SETD2, SMARCA2, PTPN13, SALL3, SPEN, KMT2D, NOTCH2, MTOR, MSH3, JAK1, ATM, SOCS1, RHOA, ASXL3, CCND3, PTPRS, JAK3, PTPRD, TET3, NCOR2, BCOR, YEATS2, TET2, CDKN2A, NOTCH3, STAT5B, KMT2C, TAL1, FYN, TP53, ZEB1, IDH2, MSH6, TET1, PIK3R1, SETD1B, IKBKB, TSC2, JMY, KDM6B, MEF2A, HLA-A, ITPKB, TRRAP, ITPR3, STAT3, KMT2A, SMARCA4, DNMT3A, NOTCH1, PTPRC, CHD8, ARID1A

Column: mmc11.xlsx-Table_S8-Table_S8_Differentially_expressed_genes_in_CD30_peripheral_T-cell_lymphoma_compared_with_CD30-_peripheral_T-cell_lymphoma
Genes (850): CD209, HSF5, TSPAN10, GPR27, FRMPD4, C4BPA, PKP2, FAP, HCAR2, KCNA6, C1orf94, CTNND2, WARS1, C4BPB, ABI3BP, PACSIN1, CDH17, KCNE4, MAGEA1, ENTHD1, BICDL1, IL22RA2, AKAP6, GZMM, ROS1, MT1A, ITIH3, CA12, RUNX2, PYHIN1, WNT2, KRT72, PALM2AKAP2, DMRT1, PAK3, FOXP3, SYT4, TRAT1, SUSD5, GP6, ALKAL2, DGKG, IL17REL, IL17F, SPTSSB, HRNR, COXFA4L3, SUPT20HL2, SPOCD1, FAM43B, CYP4F12, PTPRQ, VANGL2, ADAM12, CA6, ESRRG, CP, BATF3, DHRS2, SCARA3, ADD2, LRP4, NID2, MEP1A, ARMH4, INSM1, LILRA3, LCE3D, GCNT4, LAD1, ASPA, ADH1B, PLAAT5, SUCNR1, XKR4, ST6GALNAC5, FCER2, HCAR1, IL34, PCSK9, DMRTA1, PHF24, OR2T2, CNR1, GPR39, HSD11B1, S100B, NAP1L3, FERMT1, PTGIS, ISX, MINAR2, AICDA, FAM216B, LIPG, PTPN20, TRHDE, UNC13A, CLC, SP8, HOXB13, APOBEC3A, LY75, SEC14L5, PTPRN, COL8A1, P2RY12, CCDC160, PKHD1L1, ASTN1, TANC2, PTCHD3, FCRL3, PROK2, WSCD2, SH2D1A, EYA1, SLC6A7, SLC35F3, MAS1, NDP, NTS, LTA, PAEP, ITIH5, KRT8, SERPINB9, TUBB2B, ZNF385B, CLRN3, TNFSF8, KBTBD11, SERPINB3, STEAP1, OTX1, ALK, NIPAL1, SOX11, C7, USP2, DDR1, GPR142, KRT36, ROR2, RTN4RL2, RYR2, TNFAIP8L2-SCNM1, GAL3ST4, FREM1, ANO9, BSPRY, LAMC2, SCUBE1, KLK1, RAB19, L1CAM, LAMA3, ATP1A4, LCN10, ITK, VSIG1, LRRC4C, PADI2, IRX5, NFASC, COL11A1, ZNF676, SIX4, SLC7A10, FAM227A, CXCL9, CD1A, FRMD1, UNC13C, TMEM119, CYP4F22, MC1R, INHBA, DTHD1, MRO, POPDC3, KLHL4, MSR1, DMKN, GCNT3, GRIN2B, TMPRSS11F, KRT2, C12orf56, GCGR, POU3F1, XIRP1, LINGO4, CCL19, CYP27B1, CD163, PIR, SSX1, CXCL5, SFRP2, NAP1L2, DNASE2B, TSPAN7, PTPRT, TMEM171, KIAA1217, CHRDL1, NEURL3, KLRF1, CFAP298-TCP10L, NOL4, GFRA1, SOFU1, ANKRD65, PTPRG, P4HA3, ITGA8, MOGAT2, ART4, MAGEB2, ACKR1, RTN1, SIRPG, CBLN1, ANKRD18B, SERPINF2, PLA2G7, FREM3, IL13RA2, DAZL, CD3G, L1TD1, IZUMO1R, EBI3, RBM11, CDH3, ADRA1B, TBX20, ATRNL1, CNNM1, TRARG1, ASCL1, HOXB6, ITM2A, TEX29, CSF2RB, CD1E, HSPB8, RD3L, FCAMR, DCANP1, TDRD6, SULF1, IKZF2, IL26, DUSP2, PCDHAC1, WNT7B, RTL1, CNTN1, TTC9, WIPF3, OTP, SIGLECL1, TMEM178B, CLIC2, CCRL2, FOXG1, DNER, TBXT, FYB2, VSIG4, NHLH2, CD40LG, TNFRSF13B, BANK1, CHRNB4, PLA2G2D, CDH2, BCL2A1, ITGA11, PLA1A, SLC22A3, CTLA4, ZG16B, TSPAN8, S100A2, PTCHD4, DRD2, BEX2, ZNF804B, TRPV5, TMT1B, CLEC4D, OR2G6, FDCSP, ARRDC4, BEND4, FGFBP2, FSTL5, GAD1, ODAPH, VGLL3, SMIM43, FBP1, LYPD3, ACSM5, CSTA, CATSPER1, CD1C, FRMPD1, COL3A1, CLEC4M, IL18, DIO2, AMER2, SLC1A2, IL21, PTCRA, SLC5A5, ADTRP, FAM167A, EFHB, TNR, SMTN, NEUROG3, SSTR3, SLC22A2, ZIC1, MXRA5, PTGER2, CFP, SUPT20HL1, CCL3L1, PCDH7, RTKN2, MYT1, PTGDS, ADGRG2, INSRR, PKNOX2, LYZ, TESPA1, FCRL4, SLC26A4, PDE6G, IDO1, CTSE, HBG2, TUBA3C, SHISA9, CR2, TIGIT, ADAMDEC1, TMEM200C, RGPD1, CLDN14, NRG2, BPI, RSPO1, GSC, F2RL2, GALNT5, BMP10, GABRQ, HAO2, RIC3, DCSTAMP, ERC2, SPOCK1, TLR8, SFRP4, SOBP, CEP112, DNASE1L3, PCDHA4, KLRC4, GP1BA, NPTX1, RSPO3, NPY1R, CXCL13, NOX5, FOXF1, MMP9, CLEC6A, MUSK, SLAMF1, UBD, GPR158, TCF7, WNT1, CELSR3, CD248, ADARB2, LGALS2, LRRC8E, SOX5, LGI2, STARD13, XCL1, LRRC2, SLC25A21, RSPO4, ABCC3, KCND2, HGF, TRPC3, CYP11B1, ACSL6, CNTN4, TMEM239, PTPRD, SUSD4, IL9, SNAP91, RASEF, SHISA3, MS4A4E, LRFN2, MAL, C6, CCN6, FAM151A, KCNK5, PLEK, ADM2, POSTN, CD28, AGT, GBP1, TNFRSF4, C3, SPIB, CXCL11, VRTN, MYZAP, SEMA3A, NTM, PLAC8, CHST4, HLF, MACROD2, VNN1, ADAMTS12, CDH1, GBP6, CXCL14, CCL21, TMEM130, CNR2, CCR6, GPC6, ECM1, RCN3, CABCOCO1, FAXC, CFHR1, SULT1C2, OSBP2, CHGB, SPMIP7, CALN1, COL1A1, COL5A1, SCML1, KEL, TTC29, FOXI2, SLC6A1, IRF6, RORC, SDR16C5, IRS4, SYT7, CYP24A1, FBXO17, COL16A1, SYN1, SERPINB4, PARM1, GPR15, GJB3, ACSBG1, TOX, KIF5A, SIX1, MMP10, MS4A1, CYP4F11, KIF12, IL4, EGR2, CD200, KSR2, DMP1, FMO1, HOXB5, TMEM132C, C20orf141, MMP12, OSGIN1, TRPC4, ANKRD62, FAM153A, CD27, SGSM1, CX3CR1, DMBX1, RGS1, IFNG, NGF, SOX2, LRP2, LIFR, RASGRF1, TIFAB, LAMP3, LHFPL3, SELE, LPL, CASQ1, LIF, SMOC1, ROBO2, KCNJ10, TREML2, CLU, IL23R, ATP12A, UGT2B17, TNFRSF11B, CCL22, TRABD2B, CNKSR2, KCNK2, APLN, RNF150, MADCAM1, MYO16, FBLL1, PLAAT1, GPRIN2, SLAMF7, RERGL, C2CD4D, CD19, KRT73, ADRA2C, THSD7B, PTPN3, EFR3B, P2RY10, FAIM2, DES, RAMP3, PRODH, PCSK5, NR1H3, DPY19L2, ITGB5, FRZB, COL1A2, CRTAM, NT5C1A, MFAP2, ELAPOR1, LIPC, TNFRSF8, CLEC4E, TUBB3, KLRC4-KLRK1, PLCL1, INA, ALOX15B, NPFFR1, LAIR2, CCL26, PAX9, ATP4A, CADM3, FN1, CCDC148, IL6ST, HPCAL4, MYO3A, IVL, CXCR5, PLIN1, HLA-DRB5, ABCA13, MS4A7, FBLN1, HKDC1, PODNL1, MEPE, CD40, LONRF2, ATP6V0A4, GPC4, POU2AF3, TAFA4, BCAN, TMIE, MAP1LC3C, TRPM8, OCA2, ALOX15, IGSF6, KIF25, CCL20, JCHAIN, TNFRSF9, CHRDL2, LTF, ST8SIA2, RTP5, GZMK, CCDC169, CETP, PLCXD3, MYL3, OBP2A, HECW1, SLC35F1, DNAJC6, NREP, ST8SIA3, ADRA1A, FPR1, VCAN, EDNRA, COX6B2, STEAP2, B3GNT3, FOXO6, COL10A1, LPAR1, VIPR2, MSMO1, CIDEC, NTN1, NPHS1, GNG8, CMBL, CYSLTR2, POU3F2, AK8, KLF15, GPA33, OLFM1, ERICH5, SLC47A1, RP1, CFAP20DC, ATP6V0D2, PTGES, IGFL2, EPHB1, SIM1, ZNF492, SRL, CD48, PLPP4, C12orf42, ACHE, HTRA4, NCCRP1, DSP, TMEM52B, MUC1, CLDN4, MRAP2, NT5DC4, ENPP2, FCRLA, GPRC5D, DIRAS2, ANKRD34B, COL26A1, CDHR1, PCK1, ALS2CL, UGT8, XCL2, CXCL12, CHIT1, CD24, SGIP1, ADCY5, ST8SIA6, CAMKV, ABCB11, TARP, C4orf54, TGM5, GPR171, ACTL8, SLC8A3, DNAJC12, P2RY11, CISH, ARK2C, TMEM255A, MMP2, SOX8, DNAJC5B, FFAR3, ONECUT2, LCNL1, DPEP1, ICOS, CFAP74, PDCD1, CCDC74A, HIF3A, ELOVL7, CAPN6, PCDH11X, SIGLEC15, PTH2R, OGDHL, NOVA1, CR1L, CD52, NOX4, FAAH2, CDX1, HTRA3, LILRA1, KLRK1, CACNG3, TRIL, HACD1, SHANK1, VSX2, CYP27A1, CD177, HOXB9, SPIC, BTLA, SOX4, CALHM6, PPP1R27, LGI1, UCN2, FGF13, RAI2, STAC, PLA2G5, NEBL, SORCS1, TLR10, CATSPERB, CD1B, SLC38A11, CRTAC1, ALDH3A1, BGN, IL33R, SEMA3D, CLDN1, OLR1, CCN5, STC1, WNT9B, SEZ6L, DACT2, LCN6, MEDAG, IDO2, VCAM1, NOS2, PCDHAC2, NALF2, LAMC3, GZMA, RCAN2, IGSF11, SIX3, EXOC3L4, GREB1, CCL17, CD69, CREB3L1, DCLK3, SRPX2, LBHD2, ADAMTS16, HMGCLL1, CPM, FAM3B, SLC30A3, ATOH8, ALDH1A2, MMEL1, IGF2BP1, ITIH1, TMEM158, IL33, FXYD3, MMP11, CES1, IBSP, LAMA1, PGLYRP4, FPR2, ZNF257, RASGRP1, LILRB5, GNG4, SH3RF2, CLEC19A, CHI3L1, VAX2, DLX1, CERCAM, IL17RE, SH3BGRL2, CXCL10, CD300LG, CHI3L2, PLD5, POPDC2, GCOM1, EVA1A, NTRK1, ANKRD55, ADRA2A, DHCR24, ZNF80, KLRG1, P2RY13, TFEC, CXXC4, SPATA31F3, COL6A6, THBS2, IPCEF1, GDNF, MYPN, CCBE1, S100A14, PALM3, CCL24, CASKIN1, CA8, ECHDC3, ANKRD29, SGPP2
